Paper: PMC4965129
Source: Rummagene, which extracts columns of genes from supplementary tables. Genes are given as human symbols even where the study used another organism, and not in the table's order.

Column: pone.0160098.s004.xlsx-Sheet_1-Target2
Caption: 80% confident will share ligand similarity with a target for which ligands are known (**S1 Table**)  Unliganded human genes with BlastP < 1e-180 to a liganded target in ChEMBL.(XLSX)  Click here for additional data file
Genes (337): CAPN11, ITGAM, PHLPP1, STK32C, ABCC3, ITPR2, UGT2B4, UGT2A1, PHF2, PIK3C2A, CREBBP, HSPA8, TXNRD3, MMEL1, PDE6B, CHRNB2, ECE2, EPHA10, CYP2A6, TOP1MT, UGT2A2, PABPC1L, KDM2B, RYR2, HLA-C, SREBF1, PPP2R2C, ALOX12B, SLC2A4, TUBA8, ABCB4, PKD2L1, SLC6A8, CAPN8, ARAF, PABPC4, MAST3, TPH2, SLC5A3, SLC6A12, ALDH1A3, PCSK4, SLC12A6, LGALS9B, CACNA1A, KDM7A, TKTL1, KCNA2, PRKACG, TUBA1B, DSP, GRIN2D, UGT2B10, ABCC11, ALDH1A2, KCNH7, ATP1A3, TGM5, CPA5, KCNJ1, KLB, SLC2A14, PLA2G4D, CYP2C18, ATP2A2, NPC1, MAST2, SCN11A, SLC12A7, ARSH, AKR1C4, ABCC10, ADCY3, EZH1, LPO, PAICS, PPP2R5C, SLC12A4, ADAMTS8, WDR5B, HSPA1L, ASIC1, NR5A2, ALOXE3, KL, PKN3, KCNU1, ACVR1C, SLC22A8, AOX1, KCNA7, TUBB8, TPO, UGT2B11, SCN7A, CDK12, SLC15A2, MMP24, HSPA9, LDHC, ERAP2, ADCY6, DST, ARSF, TPSB2, FPGT-TNNI3K, CAPN3, TOP2B, DLG1, GRB10, NMT2, ECEL1, KCNA6, GABRG3, TUBAL3, ABCB5, LGALS9C, GLI3, TLL2, ME2, GABRB1, PTPRZ1, HSPA6, LOC102724428, ABCC4, DNMT3A, SLC22A11, RYR3, KCNA4, CALCR, ADCY4, AMY1C, ADAMTS1, FIP1L1, ABCC12, ANO3, GLB1L, ABCC5, AMY1A, HLA-F, TUBA1C, ALDH1A1, HSPA2, MACF1, SLC18A1, PPP2R2A, HSD3B2, STK26, PYGB, PPP2R2B, KDM4D, TUBB3, DLG3, HSP90B1, DNM3, SGK2, HSPA1B, TRPV2, DUSP7, PIP4K2A, PLA2G4E, DYRK3, CYP2E1, CHRNA6, EPAS1, ATP6V0A2, GRM7, CASP5, HCN3, FLI1, ANO6, PPM1A, JMJD7-PLA2G4B, GRIK4, NR4A2, PRMT8, UGT2A3, ME3, ABCB11, ABCC9, TUBA3C, ADAMTS15, GRM6, PGA4, ITGA9, SLC9A2, BIVM-ERCC5, UGT2B28, GALNT8, RASGRP1, CAPN12, MAP3K21, ATP6V1B2, TRPM2, SLC22A3, GABRB2, PPP2R5B, SLC5A11, TUBA4A, SCN8A, PTPRS, TUBA3E, TUBA3D, CACNA1F, ARSD, ACOX2, NFKB2, DLG2, ENPP3, SLC2A3, TCIRG1, PCK2, RASGRP2, CPS1, FBP2, HLA-B, DNAJC6, TRPV4, CPA2, SLC6A6, GRIN3B, PABPC4L, AFG2A, ANO2, ADCY7, LPA, RRM2B, TUBB, EPPK1, CYP3A7, ABCC6, SLC9A4, PDK3, NCOA2, HCN2, LDHAL6A, ATP2A3, MAST4, ATP1A2, SLC1A6, TUBB4A, HCAR3, ARSL, CPT1C, GRM8, MAP3K20, STAT5A, PPP2R5E, PGK2, PIP5K1B, ENPP1, MGAM2, ITGA8, LDHAL6B, PPP1CB, ERAP1, CYP3A5, BRDT, CACNA1E, KCNH6, ALDH1B1, PDK4, PTPRD, KCNA1, OGA, TUBB2A, ANO5, TUBB4B, CYP2C8, KCNA10, PDK2, ATP6V0A4, ALPI, KDM4B, ANO4, SLC5A9, PABPC3, NRP2, BHMT2, STAT4, KAT2A, SCN3A, TUBB8B, ITGA5, AMY2A, SLC16A7, PLA2G4F, ALPP, CYP3A43, AMPD1, GRK6, SLC1A7, ADAM19, CYP2A13, PPP2R5D, PGA3, UGT2B17, AMY1B, SLC6A14, ATP1A4, SLC5A10, ADCY8, TKTL2, TUBB6, CSNK2A3, HLA-G, CHRFAM7A, SLC2A2, UGT2B15, ADAM33, DNM2, LVRN, SLC22A2, TXNRD2, WNT3, CTRB2, PLCG1, PTPRE, ABCC2, GRK5, GABRG2, ADH7, AKR1B15, SCN1A, SLC11A1, ASIC2, PPP2R2D, TLL1, EPX, CAPN9, GLRA3, SLC6A7, APLP2, GLS2, HLA-E, ERN2, AMY2B

Column: pone.0160098.s004.xlsx-Sheet_1-Unnamed_2
Genes (335): PABPC4L, KAT2A, SLC1A6, ERAP1, CPS1, PHF2, SCN7A, SGK2, UGT2B15, SLC12A7, PRKACG, PDK4, TPO, DLG3, EPAS1, TUBA1C, SCN11A, ADCY7, GRM8, ABCC2, JMJD7-PLA2G4B, NFKB2, KCNH7, WNT3, CAPN9, TUBB3, DSP, LPA, KCNA2, TXNRD3, MAST2, ALDH1A3, GRK5, GLI3, UGT2B4, PPP2R5D, SLC22A3, PLA2G4F, CYP2A13, LGALS9B, PLA2G4E, STK32C, HCAR3, ABCC9, ME3, ITGAM, ABCB5, PKN3, ITGA9, HSPA8, PIP4K2A, UGT2B10, LDHAL6A, AKR1C4, ABCC11, CTRB2, PPP2R2B, KDM2B, PLCG1, PABPC4, KCNA6, PLA2G4D, PIK3C2A, DYRK3, WDR5B, SLC2A2, MAP3K21, UGT2B11, TOP2B, GRM6, TUBAL3, ABCC12, ERN2, PAICS, SLC6A7, EPX, KCNH6, ALDH1A2, AFG2A, PDK3, ARSD, ABCC10, GABRG3, GRIN2D, CREBBP, SCN3A, OGA, HLA-F, NR5A2, CASP5, PABPC3, TUBB2A, ARSF, ABCC4, HLA-G, HLA-B, CAPN3, KCNA10, ADCY6, GRIN3B, HCN3, PTPRZ1, SLC5A9, PPM1A, HSPA6, GABRG2, ALDH1B1, CHRFAM7A, PPP2R2A, TUBA3C, CHRNA6, TUBA3E, ARSL, ADAMTS15, GRB10, PDE6B, ANO6, KCNU1, ADAM19, SLC22A2, SLC1A7, ARAF, ASIC2, KCNJ1, PDK2, SLC15A2, SLC16A7, ALOXE3, MACF1, CACNA1F, PGK2, FLI1, TUBA8, BIVM-ERCC5, EZH1, PCK2, CYP2D7, TRPM2, TLL2, EPPK1, CDK12, SLC22A11, GLB1L, ANO4, ADCY8, KDM4D, LGALS9C, PKD2L1, ABCC3, SLC18A1, UGT2A2, DNM2, TUBA4A, ANO2, SLC22A8, SLC6A14, A4GALT, TUBB4B, APLP2, ANO3, ATP6V0A4, PPP2R2D, SLC6A12, CAPN8, EPHA10, GRM7, HSP90B1, ME2, CPT1C, PPP2R2C, KDM4B, NR4A2, PTPRE, PPP1CB, GABRB1, HSPA9, ALOX12B, CHRNB2, UGT2B28, PRMT8, TGM5, RYR3, TPH2, ATP2A2, PPP2R5C, GRK6, ADAMTS1, ADCY4, CPA2, ITGA8, SLC5A3, ITGA5, DNMT3A, ERAP2, HLA-C, TUBB, ATP1A2, UGT2A3, LPO, HCN2, HSPA1B, LDHC, CYP2A6, SLC12A4, ANO5, TKTL2, ABCB4, CACNA1A, GALNT8, CYP3A43, UGT2A1, KDM7A, TRPV2, CPA5, PGA3, ENPP3, LVRN, PCSK4, BHMT2, SLC5A10, RRM2B, ITPR2, CAPN12, ADCY3, KCNA4, SCN8A, NMT2, PHLPP1, TPSB2, ABCC5, KCNA1, HLA-E, CYP2E1, CACNA1E, DNM3, AMY2B, FIP1L1, ACVR1C, LDHAL6B, RYR2, GRIK4, PABPC1L, HSPA1L, KL, AOX1, ALPI, TKTL1, ATP6V1B2, STAT4, ATP1A3, NRP2, TLL1, MMEL1, DLG1, GLRA3, STAT5A, HSD3B2, ACOX2, DNAJC6, CSNK2A3, CYP2C18, CYP3A5, KCNA7, ASIC1, ECEL1, ALPP, ATP6V0A2, AMY2A, TUBA1B, DLG2, SLC2A3, CYP3A7, TXNRD2, GLS2, ADAMTS8, DST, ECE2, SLC6A8, SLC9A4, CALCR, ENPP1, AMY1B, PTPRS, MMP24, TUBB4A, GABRB2, HSPA2, NPC1, PYGB, AMPD1, TUBA3D, PTPRD, UGT2B17, NCOA2, TUBB8, BRDT, CYP2C8, TUBB6, TCIRG1, SCN1A, AKR1B15, PGA4, SLC5A11, ABCB11, SLC9A2, PPP2R5B, ABCC6, MAST3, DUSP7, ALDH1A1, AMY1C, ADAM33, ATP2A3, ADH7, RASGRP1, FBP2, SLC2A4, AMY1A, TOP1MT, MAST4, RASGRP2, SLC12A6, SREBF1, SLC6A6, ARSH, SLC2A14, SLC11A1, PIP5K1B, KLB, TRPV4, STK26, CAPN11, PPP2R5E, FPGT-TNNI3K, ATP1A4

Column: pone.0160098.s007.xlsx-Sheet1-gene_name1
Caption: Associations in Optimized networks.(XLSX)  Click here for additional data file
Genes (161): HCN1, SLC1A1, CSF1R, CLK3, RPS6KA1, MAP3K10, CXCR1, HTR1E, PLD1, CDKL3, ADRB1, CDK17, CTSK, PSMB5, ADCY2, PDE8A, IARS1, C1R, CCR3, ESRRG, PTPRF, DRD1, LAP3, CA14, GRIA1, ADRB2, HCN4, PIK3CB, F12, MAPKAPK3, PRSS1, FDPS, PLAT, MAP3K11, AKT3, GABRA3, GABRA4, CDC25A, MAP4K5, MKNK2, PHKG2, NUAK2, CTSL, CACNA1I, NR3C2, GRIK2, F11, FLT1, HTR1D, DAPK2, STK3, MMP10, HTR2A, F7, EPHB4, CDC42BPG, CMA1, MAPK14, MAP2K6, CACNA1D, GRIA2, MAP3K2, PTPRB, NR3C1, IMPDH1, ADRA2B, STK38L, BLK, MYO3A, MAP3K9, GABRA5, MAP2K1, PAICS, TAOK1, GART, CILK1, ITPR1, CYP1B1, MAP3K4, GABRA2, FDFT1, MAP3K5, CASP3, ESRRA, GRIA4, CA3, CYP1A2, NOD1, ESRRB, STK26, CACNA1C, NEK3, MMP2, MAP2K3, STK39, GRIA3, FES, MAPK11, SLC1A2, CYP2C9, LPAR1, AURKC, STK33, TNIK, SRPK3, FLT3, SIK3, MARK1, MMP3, RARB, MC3R, CA1, MAPK15, MMP7, PARP2, VDR, MAP4K4, SLC6A3, CDK18, NPBWR1, CPT1A, SLC6A2, ALK, PSMB2, CA5B, MARK2, DRD2, KLK1, MAK, SOAT1, S1PR3, MAPK1, PSMB1, CCR4, NIM1K, MARK3, MPI, GABRA1, GIPR, GRIK1, DAPK1, JAK1, CDK8, CTSB, MAP4K1, BMPR1A, SNRK, MAP4K3, STK38, MAST1, STK17B, MC4R, MAP3K3, CACNA1S, CYP2C19, DNMT1, S1PR4, SIK2, NFKB1, CHUK, ELOVL6

Column: pone.0160098.s007.xlsx-Sheet1-gene_name2
Caption: Associations in Optimized networks.(XLSX)  Click here for additional data file
Genes (165): MAP3K13, DRD5, ESRRG, CDC42BPB, MAPKAPK2, GABRA4, CACNA1I, AURKB, CDK11B, MAP3K3, HTR7, NUAK2, RXRB, CDK9, GART, MC4R, CA1, CYP2C19, PARP3, PLD2, OXSR1, ITPR3, SIK2, MAP3K4, TYK2, PTPRG, MKNK2, GRIA3, RELA, PMM2, GRIA2, PDE8B, NOD2, NR3C2, LSS, PLAU, MAPK10, CACNA1H, MAPK6, F10, MAP4K2, SLC6A5, STK39, STK3, PRSS1, KIT, STK38L, MC5R, ESRRB, CDK17, MAP2K1, LATS1, SLC1A2, RPS6KA3, CDC42BPG, HTR2C, STK33, SRPK3, CYP2C9, CXCR2, MAP3K20, ACVR1, PSMB8, SNRK, CACNA1D, STK17B, CYP2J2, MAP2K2, PIK3CG, TNK1, MST1R, LPAR2, SLC6A9, MAPK11, ULK2, RXRA, DNMT3B, GABRA5, ATIC, CDK18, CASP7, ADCY5, GABRA3, SIK3, PGR, GRIK5, CTSL, CCR4, ELOVL3, LATS2, MMP7, IKBKB, CA5A, BDKRB1, DDR1, PAK3, NEK11, THRB, PHKG2, SLC1A3, PTPRF, MAP4K1, IMPDH2, STK36, DRD3, CA12, CPT2, TNIK, PLAT, CDK1, GRIK2, STK4, MAP3K6, SRPK1, GABRA6, GGPS1, MMP8, LARS1, MARK1, RXRG, ADRB3, CA3, FLT3, KCNH2, TSSK1B, MYO3A, CTSS, MAPKAPK3, RNPEP, MARK4, SOAT2, LPAR3, PSMB2, CACNA1G, TPSAB1, MMP13, MAST1, CYP2D6, TEC, SQLE, PSMB5, F12, C1S, HTR6, KCNA3, MAP2K7, CDC42BPA, GLP1R, MAP2K6, MAP4K4, STK26, ADRA2C, DAPK2, MAP4K3, PDGFRB, S1PR4, MMP10, GRIA4, STK17A, SLC6A3, CDC25C, OPRK1, CLK4, ABL2, NR1H4
